Source: Rummagene, which extracts columns of genes from supplementary tables. Genes are given as human symbols even where the study used another organism, and not in the table's order.

Genes (33): NNMT, ATP6V0C, REEP5, CHI3L1, RPS14, SMARCC2, PAPSS2, SHC1, ITGB1, JUND, B3GNT5, MYL6, PAMR1, EFEMP2, PGK1, ACTN4, AXL, ANXA2, PTBP1, HINT1, ACTG1, CAMLG, PSMB1, NCKAP1, IGF2, CERCAM, HP1BP3, NUCB2, CEBPB, GAPDH, RPS9, DYNLRB1, PPIE
Column: 1477-7827-6-59.nxml--symbol
Caption: AXL, SHC1, and ACTN**4**  IHC staining summary of candidate proteinsAXLSHC1ACTN4PIK3CAp-AKTp-mTORp-Erk

Genes (18): SLC39A13, DCBLD1, MMP10, MTSS2, MMP14, LOXL2, KISS1, FOXL2, RSU1, TWF1, CHI3L1, MMP1, MMP3, ITGA11, MMP11, PXDN, COL1A1, MMP2
Column: 1477-7827-6-59.nxml--Symbol
Caption: AXL, SHC1, and ACTN**4**  IHC staining summary of candidate proteinsAXLSHC1ACTN4PIK3CAp-AKTp-mTORp-Erk

Paper: PMC2615013
